Source: Rummagene, which extracts columns of genes from supplementary tables. Genes are given as human symbols even where the study used another organism, and not in the table's order.

Genes (6): ACKR2, CENPX, DIO2, DIO3, MAB21L3, UBA7
Column: sensors-19-02014.nxml--Unnamed_0
Caption: 16, the relative errors using the selected R could be obtained, as shown in **Table 2**  Comparison of the relative errors and truncation radii obtained by the proposed method with those obtained according to the minimum relative errorD1D2D3D4D5D6D7D8D9

Paper: PMC6539439
